Gene lists read by software from the paper's tables and supplementary files (Rummagene). Names were converted to human gene symbols, whatever the organism studied; row order is not kept.

Genes (10): NUDT15, CYP2B6, UGT1A1, CYP2C9, CYP2C19, CYP3A5, SLCO1B1, CYP2D6, CYP3A4, TPMT
Column: fmed-12-1634101.nxml-Table_4-Gene

Genes (14): ABCG2, GMDS, BCAT2, GRAMD1B, CDK15, PDE4D, CACNA1A, MYLK3, MAEA, FLT4, EPHA4, MARK3, BCAT1, ASS1
Column: Supplementary_file_1.xlsx-Sheet1-Gene

Genes (88): CYP1A2, CHAT, MAEA, TNFRSF11A, IL1RN, B4GALT2, UMPS, ABCC3, KCNJ6, ATIC, PICALM, CYP2E1, CR1, HRH1, ABCC4, ARSA, ABCB5, COL26A1, CACNA1A, CHRNA5, OPRM1, PKD2, GLP1R, C8orf34, EGFR, CYP2C18, HLA-A, BIVM-ERCC5, IL6, SLC29A1, CYP2C8, NUMA1, FLT4, HEMK2, NELFCD, SLC15A1, CYP2D6, CDK15, AKR1C4, MAP2K6, KNG1, GMDS, ABCG2, AOX1, NFATC2, PDE4D, CHRNA4, GRAMD1B, ADORA1, ASS1, GRIK1, LGALS3, CYP2C19, FYN, EPHA4, TBC1D1, FLT1, RXRG, BCAT1, HLA-B, POLR1G, INS-IGF2, DCAF4, ABCB1, SLC5A7, UGT1A4, CACNA1E, MYC, MC1R, GLRB, PLEKHH2, MARK3, ANKS1B, DPYD, ATP7A, ABCC6, SLC18A2, SLC12A3, MYLK3, AGT, TXNDC11, APOB, HTR3D, BCAT2, GLCCI1, TRPV1, CYP19A1, OPRD1
Column: Supplementary_file_2.xlsx-Sheet1-Gene

Paper: PMC12515876
